Paper: PMC11378379
Source: Rummagene, which extracts columns of genes from supplementary tables. Genes are given as human symbols even where the study used another organism, and not in the table's order.

Column: 12859_2024_5895_MOESM1_ESM.docx-8-Gene_name
Genes (44): BMP4, BMPER, CALR, CASP10, CDH1, CDH2, CDX1, CER1, CXCL12, DKK4, EOMES, FOXF1, GATA4, GATA6, GUSB, ID1, ID2, ID3, INHBE, KDR, LHX1, LIN28A, MIXL1, MSX1, MSX2, MYC, MYCT1, NANOG, NODAL, NOG, PARP1, PLAU, POU2AF1, POU5F1, PRDM1, SNAI1, SNAI2, SOX2, SOX7, SRC, TBP, TBX3, TBXT, VCL
